Source: Rummagene, which extracts columns of genes from supplementary tables. Genes are given as human symbols even where the study used another organism, and not in the table's order.

Genes (42): ALDH7A1, ALG10, ARMH4, BACH2, BCAS4, BCL11A, BCL6B, C2CD4C, CLGN, COL23A1, DLC1, DNAAF3, ENPP4, EPHA3, FADS2, FAM47E, FOXB1, FUOM, GFI1, GLUL, H4C4, INTU, LHX4, LTBP4, MAT2B, NDNF, NFIB, NR5A2, OBSCN, OSCAR, PLEKHA7, PUM2, RASSF6, SLAIN1, SLC46A3, SLCO4C1, STAT4, TGFB2, TRIM36, UNC13B, ZNF134, ZNF461
Column: tlcr-09-02-280.nxml--Tissue
Caption: tissue-specific differential methylation markers were identified, included ALDH7A1, ALG10, BACH2, BCAS4, BCL11A, BCL6B, C14orf37 (**Table S1**)  Tissue specific differential methylation markers for occult lymph node metastasisALDH7A1ALG10BACH2BCAS4BCL11ABCL6BC14orf37C2CD4CCASC10CCDC140CLGNCOL23A1DLC1DNAAF3ENPP4EPHA3FADS2FAM47EFOXB1FUOMGFI1GLULHIST1H4DINTULHX4LINC01475LOC100129434LOC101928174LTBP4MAT2BMIR548H4NDNFNFIBNR5A2OBSCNOSCARPLEKHA7PUM2RASSF6SLAIN1SLC46A3SLCO4C1STAT4TGFB2TRIM36UNC13BZNF134ZNF461

Paper: PMC7225136
